Paper: PMC6212493
Source: Rummagene, which extracts columns of genes from supplementary tables. Genes are given as human symbols even where the study used another organism, and not in the table's order.

Column: 41389_2018_93_MOESM1_ESM.docx-2-Gene
Caption: structures, and inhibitory potency against BRD4-BD1 binding with acetylated lysine, are listed in Table **S1**  supplementary tables and figures
Genes (11): BUB1 CCNB1 CDC20 CDK1 CDK6 DDB2 GADD45A MYC PTTG1 RBL1 YWHAH
